Paper: PMC3077598
Gene lists read by software from the paper's tables and supplementary files (Rummagene). Names were converted to human gene symbols, whatever the organism studied; row order is not kept.

Column: zbc13977.nxml--Channel
Caption: IC50 of A1899 for TASK-1 channels expressed in CHO cells was only 7 nm (**Table 1**)  IC50 values of A1899 for different human potassium channelsValues were determined in Xenopus oocytes (n = 3–12) or when indicated in CHO cells (n = 3–12). TRAAK, TWIK-related arachidonic-acid-stimulated K+ channelTASK-1TASK-3TASK-1 CHOTASK-3 CHOTASK-2TASK-4TREK-1TREK-2TRAAKTHIK-1TRESKKv1.1
Genes (9): KCNK10 KCNK13 KCNK17 KCNK18 KCNK2 KCNK3 KCNK4 KCNK5 KCNK9
